Gene lists read by software from the paper's tables and supplementary files (Rummagene). Names were converted to human gene symbols, whatever the organism studied; row order is not kept.

Genes (5): HRH2 HRH1 HMBS HRH3 HRH4
Column: mmr-11-04-2624.pdf-1-Gene

Paper: PMC4337477
